Source: Rummagene, which extracts columns of genes from supplementary tables. Genes are given as human symbols even where the study used another organism, and not in the table's order.

Genes (8): C3 CCL2 CXCR4 MYCN PHOX2B PLK4 PTX3 SERPINE1
Column: ijbsv21p4979.nxml-Table_1-Primer

Paper: PMC12374821
